Paper: PMC7744737
Gene lists read by software from the paper's tables and supplementary files (Rummagene). Names were converted to human gene symbols, whatever the organism studied; row order is not kept.

Column: bsr-40-bsr20193823.nxml--Gene_symbol
Caption: this network, the top 10 key genes with highest degree scores are shown in **Table 4**  The top 15 hub genes with highest degree scoresPTPRCITGAXCTLA4CCL5CXCL10STAT1CXCR3APOECXCL9IL7R
Genes (20): ADAMDEC1, C7, CXCL10, CXCL13, CXCL9, GABBR1, HLA-DRB4, IL21R, NELL1, PLA2G2D, PTPRCAP, RERGL, SCRG1, SGCA, SGCG, SLAMF8, STMN2, TOX3, WIF1, ZIC1

Column: bsr-40-bsr20193823.nxml--RA_versus_NC
Caption: this network, the top 10 key genes with highest degree scores are shown in **Table 4**  The top 15 hub genes with highest degree scoresPTPRCITGAXCTLA4CCL5CXCL10STAT1CXCR3APOECXCL9IL7R
Genes (10): CCL5, CD19, CD2, CD27, CD79A, CD79B, CXCL10, CXCL9, IL2RG, LCK

Column: bsr-40-bsr20193823.nxml--OA_versus_NC
Caption: this network, the top 10 key genes with highest degree scores are shown in **Table 4**  The top 15 hub genes with highest degree scoresPTPRCITGAXCTLA4CCL5CXCL10STAT1CXCR3APOECXCL9IL7R
Genes (10): CTNNB1, DHX9, DICER1, INSR, JUN, RPL27A, RPL35A, SIL1, SOCS3, TLR7

Column: bsr-40-bsr20193823.nxml--RA_versus_OA
Caption: this network, the top 10 key genes with highest degree scores are shown in **Table 4**  The top 15 hub genes with highest degree scoresPTPRCITGAXCTLA4CCL5CXCL10STAT1CXCR3APOECXCL9IL7R
Genes (10): APOE, CCL5, CTLA4, CXCL10, CXCL9, CXCR3, IL7R, ITGAX, PTPRC, STAT1
